Source: Rummagene, which extracts columns of genes from supplementary tables. Genes are given as human symbols even where the study used another organism, and not in the table's order.

Genes (8): EPCAM FASN FOLH1 GDF15 GRN GSTP1 PSCA TERT
Column: 1752-0509-3-106.nxml--Gene_Name
Caption: detail (see page 5977 of their paper); the second one is from Tricoli study [**4**]  Rank of known and validated prostate cancer markersHEPSINMIC-1(GDF15)FASNTACSTD1PSCAPSMATERTGSTP1GRN

Paper: PMC2784452
